Paper: PMC11518738
Source: Rummagene, which extracts columns of genes from supplementary tables. Genes are given as human symbols even where the study used another organism, and not in the table's order.

Column: Table3.xlsx-Table_S3-HGNC_symbol
Genes (166): CNTROB CHD7 FAM111A PDE3B PTEN CHSY1 IL2RB PLXNC1 ARNT CENPT TRIM3 FAM135A ABCA1 AGTPBP1 SCYL2 ABCC5 TLR4 TBK1 SHOC2 JAKMIP1 LRRK2 PHACTR4 USP15 ZC3HAV1 RRAGD STX3 TUT7 SDE2 FOXO3 ATP11A STIM2 LCK ZNF200 LPP TSEN54 FMR1 CA11 LAIR1 RELB TOR1AIP2 WDR54 SESN3 CLEC12A UGCG HYI PCGF5 CPEB4 CHD1 THY1 TNFSF13B CTSF DNPEP KCNJ2 ATXN7 LCOR CFLAR MAN1A2 CASP7 CREBRF ACTN3 TMED7-TICAM2 ZSCAN12 PGAP3 CTSW SKAP1 SLK PIK3CB BUD23 SDR39U1 RAB8B DRAM1 PLVAP AMT BAZ1A HDAC10 SMCHD1 RO60 XRN1 CEP131 JAK2 PTPRJ PTK7 KDM7A LPGAT1 RMND5A RNF144B FYB1 VCPIP1 EMB PIK3AP1 NKG7 IFNLR1 NCOA4 PLCL2 CLSTN3 DMXL2 SERPINB6 CX3CR1 CD55 TBX21 ZNF703 CALR GALNT3 HK2 STK38L FGL2 GZMB ACP3 MYO1E PHACTR2 XIAP TNFAIP6 ALG1 CMA1 CCDC13 SCRN2 AGFG2 NPRL2 TMEM164 APBB1 TOR1AIP1 ACSL4 FASTK BACH1 PRF1 DCUN1D3 GSAP MADD MTF1 LIN52 TRPT1 VRK2 PORCN PIBF1 RHOQ GHDC SAMD9 RICTOR TRIM22 RNF13 ZBTB44 CCL5 FEM1B IFNAR1 ULBP3 AFF1 NAMPT WIPI1 UBASH3A OSBPL7 OSGIN2 NCR3 MAPK12 GPR65 RAB5A MAP3K6 DAPP1 TANK VEGFA PCDH1 PRR5L SAMD9L SV2A ELL2 SH2D2A KIF13A

Column: Table5.xlsx-Table_S5-z-score
Genes (10): STING1 IFNG STAT1 IL18 STAT3 TNF IL2 IL15 TBX21 IL4

Column: Table7.xlsx-Table_S7-HGNC_symbol
Genes (117): ACP3 SMCHD1 PRR5L XIAP ATP11A SCYL2 RAB5A CA11 AGTPBP1 SERPINB6 HK2 PCGF5 TOR1AIP2 DRAM1 CHSY1 CREBRF CCDC13 TRIM22 TANK ACSL4 PLXNC1 BACH1 CLSTN3 PCDH1 AFF1 PHACTR2 TUT7 PTPRJ RAB8B MAPK12 ABCA1 ELL2 XRN1 TSEN54 LRRK2 PTEN CPEB4 IL2RB LPGAT1 FGL2 SAMD9 GSAP TNFAIP6 TMEM164 CTSF FOXO3 ACTN3 LPP CTSW LCOR NCOA4 LAIR1 PTK7 JAKMIP1 FMR1 LCK TOR1AIP1 SKAP1 RRAGD PLVAP KIF13A UGCG GALNT3 TBX21 MYO1E ZC3HAV1 ABCC5 MAN1A2 ZBTB44 DMXL2 CD55 SAMD9L RNF13 THY1 WIPI1 FEM1B SESN3 USP15 TNFSF13B CX3CR1 PLCL2 TLR4 CASP7 NAMPT UBASH3A DAPP1 CMA1 RNF144B TBK1 IFNLR1 DNPEP GZMB JAK2 AGFG2 EMB NCR3 OSBPL7 CFLAR STX3 PRF1 KDM7A CHD1 SH2D2A GPR65 IFNAR1 VCPIP1 FAM135A NKG7 PIK3CB RICTOR RMND5A STK38L CLEC12A SLK KCNJ2 APBB1 ZSCAN12
